Gene lists read by software from the paper's tables and supplementary files (Rummagene). Names were converted to human gene symbols, whatever the organism studied; row order is not kept.

Genes (7): COG1, COG2, COG4, COG5, COG6, COG7, COG8
Column: v1.xml-Table_2-COG_proteins

Paper: PMC6091216
